Paper: PMC7330692
Gene lists read by software from the paper's tables and supplementary files (Rummagene). Names were converted to human gene symbols, whatever the organism studied; row order is not kept.

Column: jcav11p4746.nxml--Gene
Caption: Table **1**  Characteristics of the selected SNPsMYO10CNR1AGPAT4SLC36A4LINC0091(lncRNA),NBR1, BRCA1CCNYLMAN1ANKLE1
Genes (7): AGPAT4 CNR1 CCNY SLC36A4 ANKLE1 MYO10 LMAN1
